Paper: PMC3998111
Gene lists read by software from the paper's tables and supplementary files (Rummagene). Names were converted to human gene symbols, whatever the organism studied; row order is not kept.

Column: 1752-0509-8-34-S1.xlsx-Sheet1-A2M
Caption: ways. The first database, we refer to as the whole respiratory network (Additional file **1**)  Additional file 1: Table S1Whole Respiratory Network  Click here for file
Genes (379): A2M ABCA3 ACE ACVR1 ADA ADAMTS1 ADH1B ADH7 ADRB2 AHR AKT1 ALB ALDH2 ALK ALOX5 APC APOA1 APOC3 APOE AREG ARG1 ARG2 ASCL1 ATF3 ATRX AVEN AVP AZGP1 BCHE BCL2 BCL2L1 BDNF BIRC5 BMP7 BMPR2 BRAF CACNA1S CALCA CASP8 CAT CCDC40 CCL11 CCL2 CCL3 CCL4 CCL5 CCL8 CCND1 CCNG1 CCR2 CCR3 CD14 CD209 CD28 CD40LG CD8A CD9 CDH13 CDH2 CDKN1A CDKN1B CDKN1C CDKN2A CEBPB CERT1 CFTR CHAT CHI3L1 CHPT1 CHRNA3 CHRNA5 CHRNB4 CKB CLPTM1L CMA1 CNTNAP2 COL2A1 CORO1C CPS1 CRHR2 CRP CSF2 CSF2RA CSF2RB CSF3 CST6 CTNNA3 CTNNB1 CXCL1 CXCL14 CXCL2 CXCL8 CYLD CYP1B1 CYP2A6 CYP2E1 CYSLTR1 CYSLTR2 DAB2IP DAPK1 DCTN1 DNAAF1 DNAAF2 DNAH5 DNAI7 DNMT1 DNMT3A DOK1 DOK2 DOK3 DPYD DUSP3 ECM1 EDN1 EDN3 EDNRA EDNRB EFEMP1 EGF EGFR ELMOD2 ELN EML4 EPHX1 ERBB2 ERBB3 ERCC6 ESR1 FAM13A FAS FASLG FCGR3B FGA FGF1 FGF2 FGF7 FGF9 FHIT FLCN FOS FOXA2 FOXF1 FOXJ1 FOXM1 FOXO3 FREM1 GAST GATA6 GBA1 GC GCLC GCLM GDNF GJA1 GJB1 GNAS GPX1 GPX3 GREM1 GSTM1 GSTM2 GSTP1 GSTT1 HDAC2 HGF HLA-DPB1 HLA-DQA1 HLA-DQB1 HLA-DRB1 HLA-G HMOX1 HNMT HRAS HRH1 HTR1A HTR2B ICAM1 IFNG IFT122 IFT80 IGHMBP2 IL10 IL12B IL13 IL15 IL1B IL1RN IL2 IL24 IL2RA IL33 IL33R IL4 IL5 IL6 INPP5E IRAK3 IRF1 ITGB6 JUN JUNB KIT KRAS KRT19 LAMA3 LEPR LMNTD1 LTBP4 LTC4S MAP2K7 MAP3K8 MAPK1 MAPK14 MAPK3 MAPT MASP2 MCL1 MECP2 MEGF10 MERTK MKS1 MME MMP1 MMP10 MMP11 MMP12 MMP14 MMP2 MMP9 MPO MS4A2 MT3 MTHFR MUC7 MYB MYC MYLK NFYA NKX2-1 NME8 NNAT NOS2 NOS3 NPPA NPPB NPSR1 NPY NQO1 NRXN1 OGG1 ORMDL3 OSMR OXTR PARP1 PCNA PCSK5 PDE4D PDGFA PDGFRA PDYN PEPD PHF11 PHLDA2 PHOX2B PIK3CA PLA2G4A PLA2G7 PLAT PLAU PLBD1 POMC PON1 PPP2R1B PRAME PRKDC PRKN PTEN PTGDR PTGDR2 PTGER2 PTGFR PTGIR PTGIS PTGS2 PTHLH PTMA PTPN14 PYCARD PYHIN1 RAF1 RAMP2 RARB RASSF1 RB1 RBM7 RECK RET RIOX2 ROBO1 RPGR RPGRIP1L RRAD RSPH4A SCGB1A1 SCGB3A2 SCNN1A SCNN1B SCNN1G SELENBP1 SELENOP SERPINA1 SERPINC1 SFTPA1 SFTPA2 SFTPB SFTPC SFTPD SGCA SGCB SGCD SGCG SLC30A4 SLC34A2 SLC39A1 SLC39A14 SLC39A4 SLC67A1 SLC6A4 SMAD9 SMARCAL1 SOD3 SOX2 SPRY2 STK11 STRA6 TAC1 TACR1 TACR2 TBX21 TBXA2R TCF4 TEP1 TERT TFRC TGFA TGFB1 TGFB2 TGFB3 TGFBR2 THBD TIMP3 TLR4 TLR5 TLR9 TMEM216 TMEM67 TNC TNF TNFRSF1A TNNT2 TP53 TP63 TPH1 TRH TRPA1 TSLP TTN TTR TYMS UCN3 UGT2B17 VAV3 VEGFA VHL VIP WDR36 WNT4 XDH XPC
